Paper: PMC3123622
Source: Rummagene, which extracts columns of genes from supplementary tables. Genes are given as human symbols even where the study used another organism, and not in the table's order.

Column: 1423-0127-18-36-S4.XLS-AF4-Additional_File_4_Differently-expressed_transcripts_between_MSS_and_MSI-H_CRC_cases
Caption: Among 2**4**  Additional file 4Differently-expressed transcripts between MSS and MSI-H CRC cases. Among 24,526 transcripts of Illumina Human Ref-8 gene expression array, 599 and 724 transcripts showed higher- or lower-expressions, respectively, in MSS tumors compared to MSI-H  Click here for file
Genes (1140): UBE2H, HDHD5, PSME2, TNFRSF10B, TRMT112, DOCK6, ZNF254, LEPROT, DERL2, KIR2DL3, KDSR, SLC35H1, ADNP, ECHDC2, C8orf33, ANKMY2, RABEP1, CRY1, NDUFV2, MPDU1, BIN1, PMVK, ZWILCH, BCL9, SRP68, BTN3A1, ZNF585A, AKAP11, IYD, ACTR2, CRELD2, KNL1, FANCI, U2AF1L4, FAM234A, MRPL43, PLPP5, DNAJC9, UQCC1, OSBPL2, DCLRE1A, HIRIP3, HINT2, NAA15, EPS8L3, UBR5, NDUFS4, PCLAF, GAPDH, LEO1, AMH, PTPN3, SETD4, CEP135, PSAT1, CDR2L, KNSTRN, RAB22A, ZNF106, ATXN2, SCRIB, NDC80, VPS36, PRPSAP2, IRF7, TMEM237, TNFRSF10A, NAA38, RBBP8, PLEKHH2, GNLY, CDC45, MRPL28, RUBCNL, KMT2E, PSMB6, FUT8, IER3IP1, GTF2IRD1, EWSR1, MAMLD1, EIF4E2, MRM3, SYTL1, HNRNPC, AP2S1, SIN3B, ALKBH2, EMC6, RPS24, COX7C, CHD9, CEACAM5, PLEK2, LAMP1, SKA2, TIMM23, NSMAF, INPP1, GMNN, MCMBP, SSH2, SMC2, BICRA, JOSD2, MTCL2, REPS2, CFTR, CHAF1A, RPL36AL, FASTKD4, ARHGAP27, CHMP4B, SKP2, TICAM2, SLU7, WDR82, ZYG11B, MRPL55, TTI2, PURA, CCNB1, BAG6, MPHOSPH6, ABHD3, BICRAL, PIAS1, ARAP2, DNAH2, EMC7, ASF1B, UCKL1, GGH, RPL26, TOM1L1, MED8, TNS3, OCIAD1, MCAT, CRYZ, TTI1, TGFBRAP1, B3GNT8, C18orf21, VCPIP1, TBC1D24, HNMT, MPHOSPH8, P4HA1, ZNF217, GMEB2, ADCK1, SGPP2, ST7, PHB2, KIFC2, ORC6, MOGAT3, MYB, NPEPL1, TYW3, CLCN7, FKBP11, TMX1, ILF2, TRIB2, FAM24B, PPIB, PLAGL1, CAPZA2, WDR13, UBL3, DCAF4, PTPN2, CHD6, RRAGB, NECAB3, BLVRA, ITCH, CCNA2, UBE2D3, FH, XPNPEP1, SUN2, MIS12, POGLUT1, TK1, GALK2, SEH1L, ZDHHC9, TNNC2, MED12, PSMB7, TMEM8B, MTHFD2, ACOT11, QRICH1, PPP1R14D, POFUT2, MITF, TNFRSF25, MED9, GPR15LG, PPP4R1, ENPP5, UBE2L6, HERPUD1, ZNF324, E2F2, MAGEF1, MAP2K1, PGAM4, ATPAF2, GLRX2, RFESD, ZNF165, UTP11, C12orf57, ENO2, RAD51AP1, ETNK1, RBPMS, NUDT2, ZNF669, FARP2, PSMC3IP, RBBP4, YIF1B, UNKL, NFIX, PIERCE1, ARFGEF1, PDP1, RPIA, CCNB2, CTDSPL2, ARHGAP19, CYP4F12, TRAK1, COX8A, CCDC106, UPF3A, PACS2, SMAP1, CDC25A, ENTPD6, TFAP2A, MAP3K2, PIGU, INIP, PCNA, EIF4G3, PSTK, MIX23, MAP1LC3A, CCDC120, RTF2, STXBP6, GLOD4, SNRNP27, KIF14, CC2D1A, PLA2G4A, TMEM50B, CLN3, MEX3C, INTS12, HNRNPL, MRPS31, NSUN5, FOXD4, YTHDF3, NELFCD, RABGEF1, UBE2G1, NR1I2, GTF2A2, ZNF706, SNW1, BMS1, GLRX5, FOXN3, RABL3, NUAK2, PTPN1, USP37, MYLIP, MCU, EPRS1, RPS27A, SSR2, OIP5, RALGAPB, DNAJC5, MLLT6, DUSP3, ACTL10, ADGRG5, MSANTD2, SF3B1, NAGPA, SRC, FBXO22, ERGIC3, SNRNP25, B9D1, ZNF34, ZFHX3, CCNE2, ELF1, PHF5A, EXO1, SIN3A, KIF11, CYB5D1, MPI, RCOR2, SIVA1, MRPL46, ABLIM2, TSC22D2, TM2D1, PDXP, ACKR3, TAF4, PRSS8, NFXL1, PSMB8, SMU1, ICMT, CEP68, LRRC37B, GABPB2, AUTS2, PRAP1, ENDOG, CDC42EP1, PSRC1, DEPDC1B, SPAG1, SALL4, CENPU, TATDN3, ITGAE, FXR2, HSPA4L, ZNF514, CRMP1, MRPL50, WDR27, APEH, IGF2R, MATCAP2, RPL17, CUL4A, DLC1, BLCAP, ZNF451, RGS10, BCKDHA, HECA, KAT6A, ACSL5, FECH, SMAD4, KLHL17, TIMM21, ELP5, HERPUD2, TTC19, SERPINB1, PPP2R2B, STT3A, PSMD2, DBNL, HPSE, MKRN1, RPA4, BRI3BP, DMWD, SKIC3, ANAPC10, NUP214, PRKAB1, GSTO1, GRM8, GUK1, SAAL1, MAD2L2, TMPRSS3, DR1, ELMO2, AFAP1, ZSWIM1, DENND10, MTFP1, SATB2, GTF2F2, MUSK, MFAP3, CPNE1, PRXL2A, C18orf54, MRPL51, NEK3, CDT1, PLTP, TRIM5, NKIRAS1, DCPS, LCTL, NUSAP1, RFC4, PRPS1, SNX21, RFC5, TYMS, RASSF1, ATL1, HAX1, PRR3, MRPS2, PTK6, EFNB1, TNRC6A, PCGF6, CDC42SE1, ZNF335, CNIH1, CDHR1, MSH5, ANXA2, IMP3, PLCG1, PRKRIP1, LARP1B, CDH17, CLDN12, MANF, RAB3GAP1, THRAP3, BRSK1, GON7, SUMO2, TMEM170A, PTTG1, CASP3, TRMT5, SRGAP2, ASXL1, PLEKHM1, TAF5, ZNF573, SEMA5A, RBM6, SRGAP1, EIF2B2, GCAT, MCM6, CEP85, SEC23B, KLHL28, GRPEL2, CHCHD5, SCMH1, TBCA, URGCP, TLNRD1, BTF3, H2AC25, PRC1, PIGZ, DNAJA1, EMC9, NADSYN1, ETS2, SSR1, ARK2N, TRIOBP, SFXN1, SDF2L1, HMGN1, SNU13, ARIH1, COMMD7, SMTN, METTL25B, NDUFA8, RRM2, RALY, MYO1B, PELP1, MRPS18A, NDEL1, PRODH, MX1, NEK1, PPP1R16A, SLC11A2, MIF4GD, PPHLN1, ABL1, DOP1A, FAM156A, ZWINT, PCIF1, ABCC10, H1-0, MICB, SLC20A2, MASTL, AK3, SLC39A3, BCAT2, NUP62, NEU1, GET1, LFNG, NUP88, COBLL1, ARHGAP10, DUSP18, JARID2, BTBD1, PFDN4, PDIA4, SMARCC2, RAD51C, PSMG2, CDK13, MLKL, MICAL1, ZC2HC1A, RNF19B, DGAT1, SLC25A13, VHL, RPL29, MIS18A, TYRO3, RAB10, SMCO4, ZHX1, CDCA5, ASXL2, TMEM150A, WDHD1, SEC11C, CHD2, SMYD4, RPL6, LMNB2, YME1L1, TRA2B, DIDO1, RPA1, MDH1, TIMM22, MOCOS, TUBA1C, CENPA, ARHGEF10L, SCO2, MRPL52, EP400, COP1, ANO9, RABGAP1, HMGCS2, SFXN2, CENPE, HMGN2, POC1A, ZSWIM3, CLDN3, NCOA3, ZNF500, MARCHF6, NDUFC1, H2AZ1, GID8, NDC1, SEC61B, HELLS, RNF113A, CEBPA, PPM1D, TRIM68, GJB1, SPRYD7, MRPL47, IQSEC2, IARS1, ZNF493, MTIF3, TARDBP, TRPC4AP, SARNP, PLOD2, SLC39A6, DMTF1, MYO19, SNRPA1, INO80C, MYO5C, RTKN, USP42, E2F7, ATP6V1C1, HPRT1, MED13L, SCO1, TCTN3, AURKB, HERC4, TMEM176B, CASP4, PRDX2, IFT74, STK38, PSMA4, ABCC5, CAPN3, ISOC2, PAN3, VPS8, SHMT1, ZKSCAN3, DNAJC30, SERINC3, CHD8, YY1, ZNF511, PRMT5, MBP, GARRE1, TICRR, HMBOX1, NUDCD3, STN1, LILRB1, C1QBP, VPS41, TIPARP, DONSON, HMGB2, PRMT1, ATP9A, MTHFS, ARPP19, QTRT1, IER5, PTPDC1, FRG1, BUB3, SFXN5, CTDSP2, ZNF16, KCNMB3, ELOVL7, PSME1, EEF1B2, KCNK1, VPS11, LRP1, PLCB4, FBXO6, NDUFA9, POLA2, SLC9A8, USF1, ALKBH5, TSC22D1, TSPAN31, ZNF503, ZNF148, RNF114, NUP188, DDX54, PILRB, FBRS, CDK2, COQ10A, SMAD5, IPO13, CHAF1B, TOGARAM1, MRPS11, EIF4A1, LSM2, CSNK1G1, JADE1, TMEM9, BCLAF3, CTXN1, ZFYVE16, SPATA6L, KDELR3, INTS7, RNASET2, SECISBP2, ISOC1, TSPAN14, ASS1, POLR2L, HNRNPH1, ZNF618, TNFRSF13C, ADGRG1, PSMA6, SNUPN, ARAP1, MTX1, KIAA1217, CHCHD1, ZNF513, ATG5, SKA1, STOML2, TXNDC9, DIAPH2, CBFA2T2, ASB7, OCRL, MRPL16, HAUS1, SMURF1, GPSM2, SEC22B, COPS3, MRPL22, PPP1R3D, DNAJB11, MTHFR, PARP2, AMACR, DAPK1, SPIRE2, CDIPT, FIG4, NUP210, RPS17, MKLN1, TGOLN2, MIMS2, TLCD3A, ABHD10, ADNP2, ECI1, OSR2, ENOSF1, ANKRD37, EFNA4, COG3, CENPL, EXOC4, SRD5A3, UQCRFS1, SRPK3, FOXO3, TBC1D4, RNF24, TUBA1B, PTP4A3, CTNNB1, TMX2, MCM2, EIF4A3, N4BP2L2, ZC3H12B, STIL, GGA3, DAB2, TIMELESS, SMNDC1, MRPL39, CCNDBP1, AKR7A2, DTNBP1, MAPK1IP1L, GEMIN4, MYRF, GSPT2, UBB, LNX2, FAM3A, PFKP, LCLAT1, TXNDC17, MYDGF, ELP6, OXGR1, SNRNP40, DNA2, AXIN2, CXCL13, SHARPIN, GARNL3, GRWD1, PRPF4, NOC3L, GAD1, BCCIP, ASPM, SEC24D, EPS15, OSTC, FIBP, ZNF358, ZNF280D, DENND2B, ERAP2, POLE2, BAZ2B, RUMY1, AP3S1, HARS2, PSG1, RPA2, PLEKHG6, BIN3, TM9SF4, RNLS, MAP2K4, CYLD, PCMTD2, MGST1, TSEN2, FKTN, CKAP4, KATNIP, SLTM, FBXO11, SLC35E4, TUBB, ASCL2, MRPL54, GPAA1, SHROOM1, MKI67, NHLRC2, NCOA5, SAR1B, PKM, MIF, MRFAP1, AP5Z1, CHD1L, CEP112, PFN1, SCAMP5, MSANTD3, ATP5F1B, VWA8, NUCB2, DYRK1B, ZBTB20, INPP5D, LYSMD2, RHPN1, PLK4, CDCA4, TULP4, ZNHIT3, ENTREP3, HOXC11, PIAS2, EXOC3, SLC35F5, ZMYND8, ESCO1, PRR15, MRPL40, ARHGEF12, TRIM13, SSR3, CYP2D7, TRAF5, SLC2A8, AVIL, C6orf89, ADCK5, PATJ, PLA2G4F, CYB5A, CTSA, KBTBD2, KLHL3, L3MBTL1, GPR3, NOP10, ING2, MAD2L1, PNKD, QPRT, BTN3A2, VWA1, ICE2, PIK3AP1, SNRPD1, YAF2, ARHGEF7, AKIRIN1, SLC35B1, CFLAR, PRDX5, PBK, CGN, NUDT6, CLPP, DAGLA, PCCB, ARFRP1, CROT, PHF20L1, SPCS3, TSPAN6, PSMB9, GUCY2C, PRPF8, DMAP1, HSP90B1, EXOSC9, LRATD1, R3HDM2, CTNND1, HSPA5, TNPO3, ZHX3, NEIL2, VWA5A, FEN1, CIAO1, EPDR1, SERP2, TSC2, GPX2, TUFT1, STMN1, SLC12A9, ALDH3A2, INPP4B, KRT7, SDHB, RPL34, DTL, RAMP1, CLDN14, ID3, H2AJ, SELENOS, DCTD, FMO4, SYNJ2, ZNF529, GSK3B, NPNT, ZNF419, MFAP1, UBE2T, ALYREF, CRK, OSER1, CENPM, CKS1B, H4C3, SLC25A22, RMI1, COMMD4, CDX2, GRIPAP1, CDAN1, BST2, DPY19L4, TOP1MT, THOC1, IHH, COPS4, NEK2, PHACTR2, TFIP11, MCM10, ZNF24, RERE, MCEE, SCAP, AHCTF1, GATAD1, SYT7, PARP1, CXXC1, AXIN1, SEC23IP, LCMT1, PNPLA8, RSPH1, PPARG, EZH2, PARP4, ANKRD49, IFT88, SERF2, ME3, DAPK2, AFG2B, POLR2A, CEP162, ETV5, ADAR, HSPA8, OXA1L, CALM3, CENPT, CDC42, BLM, ZNF207, DMAC1, NECAP1, TAX1BP1, YTHDF1, NKD2, DDX27, NCOA6, RAD51, STAU1, NPM3, ELP2, GFI1, DHX58, LMO4, FSAF1, SLC9D1, RIOK2, SURF4, TRIM44, S100P, SRPX2, WEE1, NUDT14, NDUFB6, CUEDC1, YWHAB, CALN1, OXCT1, XBP1, RBM12B, ADPGK, SS18L1, F12, POLE3, NOL7, TMEM176A, MND1, PGAM1, ZNF232, PNPT1, AP1G2, CCDC24, RPS12, CAMK1D, CNGB1, KCNH2, PRSS23, ANKRD46, CACYBP, SLC7A6, GALNT11, SLC38A1, HACD3, UBR7, DBR1, HNRNPF, STARD13, AIRE, CISH, PIMREG, NBPF9, RARS2, MTF2, ATP5F1D, GLS, KCNRG, DHX35, SLC25A4, KHDRBS1, AIF1L, WRAP53, SRSF9, SHCBP1, HPS4, AMT, CYP4F11, MOCS1, ATP5F1A, COQ2, SAP30, PIGH, HNF1B, PODXL, SRP14, RPP25L, CHN2, SYTL3, AOAH, ANP32B, RNF43, S100A16, PGM3, SHPK, CHKA, ZGPAT, GDPD5, DEGS2, RPAIN, ATP5PO, TVP23B, MRPS27, BTNL9, ARFGEF2, STX16, KLHL2, COQ3, CYB5D2, SUPT20H, SLC2A12, ZNF189, EIF5A, GTF2H1, WHAMM, STAT5B, BCL2L1, TRIM7, TPI1, UQCR10, COX7A2, NOTCH1, VAV3, SRP19, CNOT9, CDC16

Column: 1423-0127-18-36.nxml--Gene_Symbol_1
Caption: drug target, was commonly found in CRC MSS tumors (8 out of 13 samples, 6**2**)  Cancer genes showing differences in copy number aberration between CRC subtypesEGFREXT1GNASHOXA11HOXA13HOXA9IKZF1JAZF1LHFPMAFBTOP1MALT1
Genes (12): TOP1, GNAS, HOXA13, IKZF1, MAFB, HOXA9, LHFPL6, MALT1, JAZF1, EXT1, HOXA11, EGFR

Column: 1423-0127-18-36-S2.XLS-AF2-Additional_File_2_Genes_showing_copy_number_CN_differences_between_MSS_and_MSI-H_CRC_cases
Caption: some DNA segments in this study were higher than those from previous studies (14). 13,**2**  Additional file 2Genes showing copy number (CN) differences between MSS and MSI-H CRC cases. 1,515 genes were found to have CN frequency difference between MSS and MSI-H tumors using Fisher's exact tests (p-value < 0.05)  Click here for file
Genes (615): KHDRBS3, RALGAPB, BPIFB1, TCF4, LAMA5, TRPS1, POLR1D, SPINT3, KCNB2, GSDMC, ARK2N, SNAI2, RNF139, DCAF4L2, OC90, GRB10, CD93, CTSA, RPS21, PREX2, HOXA9, ADIG, BMPER, TAF4, CCDC169, GML, KCNV1, CCN4, PCDH8, ZFPM2, FABP12, NTSR1, ATP5F1A, UBR5, ADRM1, POU5F1B, GNAS, TNS3, PIGT, OSBPL2, CHD6, POLI, CCL3L1, ABCA13, GRHL2, ZNF16, NCALD, C8orf34, WFDC8, DACH1, AGMO, KCNQ3, CUL4A, ZNF572, ADCY1, GPR20, ALPK2, TNFRSF11B, TRHR, CIBAR1, FER1L6, MAFB, COL22A1, HHLA1, CTNNBL1, STX16, CRISPLD1, SUGCT, WFDC6, NEDD4L, EFNB2, PSTPIP2, COL9A3, MTG2, SPO11, CALB1, SLC35H1, ST18, GRK1, EMILIN3, C7orf57, SNTB1, TAF2, SCIMP, TFDP1, OSBPL3, CA2, RUNX1T1, ATP4B, DNTTIP1, C8orf33, DEFB116, EFCAB8, COL14A1, ZFHX4, ENY2, SDC2, YTHDF1, SHISA2, TBC1D31, MTBP, TPD52, BPIFA1, RPRD1B, APCDD1L, DEFB119, HOXA2, EXT1, IL7, COL4A2, HUS1, LKAAEAR1, MRPS28, RRM2B, PKD1L1, FAM20C, TNNC2, POM121L12, FGF14, PXDNL, TUBB1, NUP88, STK24, RBM12B, HOXA7, RABEP1, CYP7B1, ITPRID1, BPIFB2, THBD, BPI, CIMIP1, WWP1, WFDC10B, RAD21, DEFB121, CTSZ, CCDC122, ZBP1, FAM217B, GPIHBP1, MRPL13, SKAP2, ARGLU1, DPYS, NPEPL1, RAPGEF5, PCK1, FAM124A, ELMO1, THSD7A, SERPINB5, HNF4A, ARHGAP40, NBEA, SEMG2, PKIG, DCLK1, SQLE, SNX10, CCL4L1, ZNF704, SUN5, OXR1, COLEC10, NPB, ZNF831, PHF20L1, NPSR1, CLVS1, GGCT, SYCP2, FABP4, KGD4, DCC, ATAD2, SERINC3, PTDSS1, NSMCE2, MBD2, HOXA5, TOP1, DECR1, NKAIN4, CCN5, AQP1, PCDH9, MYT1, ARHGEF7, SSTR4, MAL2, LRRC69, HNF4G, PCDH20, OPRL1, SLC7A1, PYCR3, UTP23, PREX1, PHLPP1, NPBWR2, STAU2, CDH17, TTPAL, RPAIN, EDN3, GLI3, ZNF335, VPS4B, BPIFA3, EEF1D, SYS1, CCDC70, DEFB123, TCEA2, CDH22, EGFR, HOXA3, ATP7B, RMDN1, DEFB124, RAP1GAP2, CABLES2, NEUROD6, WFDC13, ENOX1, NAPRT, WASF3, SLPI, ZC2HC1A, TEX26, SPINT4, VWDE, PLTP, EPB41L1, NNAT, DOK6, IGFBP1, PAG1, SPATA25, GDF6, RFC3, TMEM67, CPA6, NELFCD, FOXO1, GSDMD, SEMG1, IKZF1, PPP1R17, SOHLH2, PHACTR3, TRPC4, PMP2, TOMM34, LRRCC1, BPIFB6, BPIFA2, EBAG9, PROSER1, VAPB, LY6H, PCYT2, RIMS2, PLCG1, RNF125, FREM2, COG6, ANGPT1, TRPA1, LPIN3, NEURL2, F10, CDK8, TGM2, DCAF13, HRH3, OTUD6B, KLHL38, AOAH, NIPAL2, ATP6V1C1, BHLHE22, LRP12, DNAH11, ATP9A, SNX21, ANKRD10, AARD, BIRC7, SLC39A14, TSNARE1, SACK1A, SUN3, SHPK, ATP5F1E, EXD1, CPVL, TMEM74, C8orf76, TEX29, WASHC5, C18orf32, MIPEP, PTK2, SLC45A4, RSPO2, LY6K, FZD6, PDE1C, ZNF334, CYRIB, KDSR, POU6F2, CENPH, TMEM65, WDR7, LHFPL6, OSGIN2, MCF2L, WFDC9, KL, ABRA, PSCA, MED30, CA1, PMAIP1, SLC12A5, ATP11A, UQCRB, RIMS4, TMEM64, MATN4, ZFP64, CTHRC1, SNX31, INHBA, HOXA13, WFDC5, PDP1, MINDY4, MTERF3, LACC1, DCUN1D2, UPP1, LIPG, TSHZ2, MROH6, DBNDD2, ARC, RBPJL, MRGBP, TAX1BP1, C1QTNF9B, TRAPPC8, ENPP2, GAS6, IRS2, TSC22D1, MMP9, EFR3A, PCIF1, ELMO2, IGFBP3, CDH26, DIAPH3, PKHD1L1, TMEM71, LYNX1, SLITRK6, NOD1, RNASEH2B, TRPV1, HSPH1, CTCFL, SRC, RPL17, PTPN1, CREB5, SDK1, TRAPPC9, KCNK15, OCSTAMP, RAE1, SLC25A32, CCL4L2, SDC4, DEFB118, NECAB1, NHLRC3, KCNS2, NBN, GGH, EMC2, ADA, AMPH, PPP1R3D, CSMD3, PPP1R16B, CPQ, PMEPA1, ASPH, ATP8B1, RGS19, OSER1, YWHAB, TTI1, NDUFB9, ZSWIM3, CRK, RNF138, COL4A1, TRIL, INTS6, LNX2, NFATC2, ZNF532, VSTM2L, DLEU7, GDAP1L1, COBL, LBP, PKIA, GPR12, PABPC1L, PRELID3B, CSMD1, CNBD1, ZNRF2, OGFR, LY6D, HOXA4, HOXA6, RAD54B, BHLHE23, ADPRHL1, ZC3H3, TRPV3, CCBE1, GDAP1, EVX1, KCNQ2, PI3, ADCYAP1R1, GTF3A, ZSWIM1, CCNB1, EIF3H, BMP7, ANAPC11, RP1, RASA3, JRK, MALT1, ST3GAL1, HTR2A, EYA2, ACOT8, EPPIN, PIP4P2, MTSS1, ADCY8, STOML3, DIDO1, CA3, PTPRT, TIGD5, BLCAP, DGKB, GEM, INMT, SLC17A9, VWA8, DLGAP4, TP53TG5, C1QTNF9, RBBP8NL, ZHX1, STARD13, FABP9, JPH2, GHRHR, NCOA5, MTUS2, PRR15, WFDC2, RXFP2, BPIFB3, RAB22A, CHN2, SACK1D, OLFM4, KCNS1, POSTN, MANBAL, ARFGAP1, DNAAF11, BAALC, WFDC11, GPC6, CFAP418, UBE2C, PCMTD2, HOXA11, ATP8A2, SERPINE3, HOXA1, FBXO16, SLCO4A1, CHD7, TMEM255B, CLXN, SLC26A7, DPY19L1, PROZ, CCL3L3, TRIQK, SLC24A3, AZIN1, CRHR2, WFDC10A, SAMD12, JAZF1, ASAP1, TCFL5, PCID2, EYA1, AAR2, ZHX2, ZNF236, TXNL1, GFUS, MEDAG, NUDCD1, NKAIN3, CDH4, FBXO32, CRH, CHRNA4, JPH1, SPATA13, PPDPFL, SERTM1, PI15, DNAJC15, HOXA10, CD40, PEX2, ANXA13, FOXA2, SYBU, SLC13A3, BPIFB4, CNGB3, SERP2, STK3, F7, FARP1, KCNK9, ADGRB1, SLURP1, MC3R, ZFAT, TG, MYO16, RB1CC1, SLC30A8, HAUS1, ANKRD46, COL20A1, LYPD2, TOX2, FAM91A1, PIWIL2, NARS1, OPRK1, FAM110B, CBLN4, SLC2A10, BCAS1, TOX, FECH, DNAJC5B, WFDC3, SOCS6, TATDN1, MTIF3, ALKAL1, FAM135B, SULF2, GID8, ZHX3, NDRG1, WFDC12, TP53RK, NALF1, SLC9D1, DHX35, SLC43A2, TRIM55, PTP4A3, YWHAE, RBM38, SLA, STK4, CEBPB, HAS2, KIAA1755, DERL1, GATA5, NCOA3, SOX1, PRPSAP2, MMP16, THEM6
